Source: Rummagene, which extracts columns of genes from supplementary tables. Genes are given as human symbols even where the study used another organism, and not in the table's order.

Genes (9): ESR1 CCND1 CASP10 TERT CYP1A2 HSD17B1 CASP8 CHEK2 GPX1
Column: main.nxml--Gene
Caption: remaining two had a P ≤ 9·02 × 10−4 for women of European ancestry (**Table 3**)  Association results stratified by ethnic groupEAF (%)CASP8CHEK2TERTESR1CHR11HSD17B1GPX1CYP1A2CASP10CCND1

Paper: PMC6838373
